Paper: PMC12619835 (part 10 of 10)
Source: Rummagene, which extracts columns of genes from supplementary tables. Genes are given as human symbols even where the study used another organism, and not in the table's order.

Column: 41467_2025_66007_MOESM17_ESM.xlsx-Fig5G-Gene
Genes (881): NABP1 TBC1D8 PLK2 CCDC88A MORC4 SIRT3 KLF5 ANKRD13C RIN2 ZFHX3 HNF4A HADH ZBTB48 CA9 CDC25B ARHGEF28 DROSHA ERGIC1 HERPUD2 CCND1 GCOM1 EMP1 ITGB4 ID2 ANGEL1 TBX19 HSPA12A UFC1 SSTR5 PLEKHA6 PLEKHA7 ARSL STAU1 MED13L MFSD6 MRPL15 HR NEK1 TMEM217 RASSF10 EPS8 ZBTB4 MUC17 EFNB2 OGDH EBPL TP53I3 MAVS BLACAT1 ZSCAN30 RMND1 STK10 PODXL SYBU PDZD8 LARGE1 BCL2L1 ADRB2 UGCG DCAF4 MISP SIRT1 IRX5 MOGAT3 PMEPA1 GIPC1 SLC44A3 VAV2 SERINC5 REC8 MSX2 SLC4A11 TENT4B SLK CASP4 DDC CDK8 XRCC2 ENTR1 FTSJ1 KCNQ3 POLD4 ZBTB7B MGLL RCOR1 OSGIN1 HYCC1 BCAR3 RND1 EFNA2 CCM2 PPP1R26 ABCC3 SULF2 DLK2 ARHGEF19 PTGES RPL31 RAPGEFL1 GRAMD4 CBX6 ITGB8 MTMR11 CD9 PRSS3 TJP3 MALL PSME2 HOXA3 COL27A1 EIF4G3 HTR1D VSIR HELZ2 MTOR CACNA1G WNT7B NAE1 CMBL OXTR PLAT AMPD3 IPO4 CRACDL NDRG1 IGF1R CALM1 SAT1 PLXNB1 S100A14 AAAS TNFAIP8 HSP90AA1 SDHA MYOF BCAP31 FBLIM1 C4BPB DOK7 CHST3 LRRC75A LARP7 TTL CYBRD1 NR1I2 PPIE GBF1 JADE1 RIOK3 IGSF9 DIMT1 MYB SESN2 AHRR SUPT5H CD58 MTRES1 VSX1 KLK10 NSMF PLEKHA2 NGEF LIMS1 PLAUR ULBP3 TNFRSF1A PTGIS TEN1 STN1 CHST2 CALU GPRC5A ST3GAL4 STAMBPL1 RUFY3 ZCCHC2 PSD4 GLRX DLG3 LIF F3 MYO1A CCNB2 MAPKAP1 EIF3B SERTAD2 PLEKHG6 SLC35B3 TMEM123 FHIP1B EEPD1 TGFA VASP SNX9 CASTOR1 LONRF2 GTF2IRD1 CD59 PYGB GLCCI1 PIM1 EPC1 SEMA4B TSC22D4 C11orf86 ATP9A GABPB1 GSTO2 HDAC4 ANXA8 NHSL3 MST1R NRP2 MBNL1 SH3TC2 TMBIM1 CDKN1B MCC SOD1 MCFD2 CCDC9B PINK1 CDA ANAPC5 VIL1 TNRC6A BAIAP2L2 ANGPTL2 NTSR1 ALG2 LYPLA1 COXFA4 VPS28 ZBTB20 PWP2 TRIB3 EPHA2 EFNB1 CES2 KCMF1 ATP2B4 LAMA4 HRH1 LAMB1 HNRNPDL RETSAT TRERF1 SLC2A6 GPR157 CEP63 CYP4F12 TMCC1 KRT16 TMEM258 CLIP4 PMP22 USP5 PDIA6 PITPNM3 IFFO2 BRK1 TRIM16 SEMA7A CALHM2 MAPKAPK5 FGF19 CDR2L SPNS2 S100A6 TFDP1 ANKS6 PDGFA ENC1 RNF4 PAQR5 NAV1 KDM5B HOXC6 CSRNP1 EMP3 PELI1 ELF3 PPM1G CKAP2L CARM1 ACAT1 SH2D4A ASB6 RFFL ANKRD11 DUSP4 REPS1 S100A16 PLRG1 TNS3 BCL9L SEMA3A INPP5D GALNT12 TTC32 SEMA3B FOXA1 CORO2A ZFYVE28 ST3GAL5 SAMD9 KIF13B GPR39 ETFA CTBP2 CEMIP2 EBNA1BP2 TMEM164 WIPF2 HERPUD1 CEACAM1 PLD2 LEPROT NOL3 SFMBT2 CYP1B1 TMC7 HES1 SACK1B PLEC GREB1L GSR HERC4 GPER1 TOR2A FSCN3 PFKP PLEKHG1 KLF10 ANXA2 AGPAT2 TNK2 NEK7 DNMBP NMNAT1 BTN2A1 PSMC3IP DNAJC15 ARHGAP18 PMPCB LIMA1 PKP3 RALA LAMA3 IGFBP4 THBD PITX1 THAP11 GNE RAI1 KCNK6 TGFB2 CDC42BPB KIAA1549 PDK1 SAAL1 GEMIN5 CCDC18 TBC1D31 ZSWIM5 SLC25A45 UBXN1 CTPS1 PLLP CRIM1 IL22RA1 ARRB1 LLGL2 PLEKHM1 MEIS1 TSPAN14 FER KCNN4 RASSF5 NR0B2 EIF4A3 GSKIP NCOA7 RHOF BCL3 C1orf116 PNRC1 KANK2 KRT19 UBE2D1 VMP1 FMNL2 TFRC PRSS23 SH2D3A VAC14 EML4 SDC1 FOXO3 MXI1 LRRFIP1 SLCO3A1 PAM ZDHHC14 CANT1 IFNGR1 DSG2 MBOAT2 C2orf72 CRYBG2 NR2F1 RAPH1 CCDC68 NHERF4 MOSPD1 BACH1 DOK4 ELOVL6 EFEMP2 PRR15L SLC52A2 SOX4 PTK2B SACK1A RCBTB1 JAG1 LMCD1 DDAH1 ALKBH7 SLC35C1 EPS8L2 UBASH3B P2RY2 LUM AGAP1 SCN2A ATP5MC1 NLRC5 ANO8 DHFR PPFIA1 IVNS1ABP EIF3J LAD1 B3GALT5 NTHL1 GNA13 IFT172 NAB1 ANO1 GJB3 SH3BGRL3 COL5A2 MNMIP1 ARHGEF2 STK38 DYRK3 MAP3K20 ICE2 PLCE1 TFEB GPR161 PATJ RREB1 LGR6 CAMK2N1 SLC2A8 GLI1 TMEM45B FERMT1 UNC5B NUAK1 S100A10 KRAS SPON2 NAV3 MIB2 PPP1R21 ID3 PGPEP1 PFKFB2 USP3 CAPRIN2 MAP3K2 PAAF1 LIPH CGN STARD3 PLCD3 MEGF6 SULT1A3 CAVIN3 HNRNPU TMEM181 PEAR1 ADIRF ARMC7 KITLG XIAP SLC20A1 ITGA6 MYEOV GRAMD1B RGS9 SH2B3 LFNG KIAA1217 MANBA PIK3C2B PLA2R1 FSCN1 MB ADAM15 SLPI FGF18 ARRDC3 CHD3 CEP55 POLD2 SHB NPSR1 PDCD6 PRELID2 LRRC8A ANXA3 ARL16 TOR4A NET1 PTPN14 BTBD10 SERAC1 CEBPD RHPN2 PRKCD A4GALT TET2 TNFAIP2 CNOT7 PAFAH2 CD55 RPS27 THBS1 STMN3 TSEN54 ETV4 IGFBP6 KCNK1 ATP5F1C AHNAK CAPN2 ALAS1 SORL1 AHNAK2 TMC6 ZBTB7A TMEM41A OSBP2 SFN ZFP36L2 TINAG BDKRB2 SLC35A3 SYTL3 PLAAT4 ZNF431 FAM177A1 DUSP7 RGS3 PLAAT3 GAN UBP1 MINDY2 CDH1 RNF157 ZNF395 DNAJC6 PLEK2 IGSF9B CABLES1 TGM2 SLC25A22 TNFRSF25 PFDN5 MEF2A TINAGL1 NOP10 NXF1 MAP1S GJB2 FXYD3 EPB41L1 BOD1 BCS1L BRI3 ZMIZ1 PSMB5 KRT18 RNF19B ZNF517 C12orf43 RMP24 PDLIM2 RBBP7 MVP SLC16A5 MPLKIP SLC44A5 DOCK5 RAB34 MOB3C PAXIP1 PTPN1 NECAP1 KCTD1 LGR5 TANC1 GPR176 UBAP1 CPLANE1 C6orf132 MICAL3 GLIS3 IGFL2 SLC22A3 CAPG TMEM245 MLKL ZBED2 HS3ST1 CNN2 TOB1 FUT2 FUS PDCD6IP LRCH1 MUC1 RIC8A PDE12 MAFB DGKA KRTCAP3 GJB5 LYPD3 SNX17 PLAU SHROOM3 ZC3H12A BAP1 MCM5 MEAK7 PHLDA3 SLC7A1 WWC1 ZNF318 NHERF2 KCNK5 DNAJB6 INF2 TRAPPC3 FLNB FAM43A ZNF575 SSR2 JUNB NR6A1 CIDEC DPM3 CDKN1A KIAA0040 FAM24B NAA15 ATP6AP2 OAS1 FBXO32 BHLHE40 TMEM106B NEO1 FA2H RPL35A MPRIP ARTN SLC16A3 CREG2 PFKFB3 EHF SPATA13 GTF3C1 MTREX GCNT3 DHRS9 NOSTRIN SGK1 KDM3A HAS2 TRPS1 NMRK1 TMEM184B SRSF6 NRP1 PHLDB3 NEK6 SLC25A25 ARF5 B3GNT3 LMO7 FJX1 DDIT4 ACVR2B CCNJL NDUFB3 FNDC3B EEFSEC DENND3 ARL14 CEBPA NF2 SLC38A9 TSPAN1 FAM107B ARHGEF3 SERPINB5 PALLD AGAP5 CDK18 DPY19L3 LIMCH1 ICMT TNFRSF6B LPAR5 SYNE3 GADD45B SDCBP2 SLC16A1 KCTD21 MNT MIDN JMJD6 TLE4 MTHFD2 CEBPG CRIP1 CDC42EP4 IL18 KYAT3 S100A11 HKDC1 EEIG1 ALG1 NOXA1 PHACTR3 TEP1 BCL2L11 FAM3C RBM41 TMEM139 CYB5A IFIT3 RNF6 TBC1D2 TIMP2 VPS37B FOXL1 CDK5R1 ATOSB TNS4 RAB5IF PRPF19 TNRC18 ACKR3 GRK5 SNX5 ADAMTS15 NPEPPS VSTM2L PYROXD2 PTP4A2 AJUBA PBX4 THSD4 PBX3 ALMS1 PLXNA2 APBB2 B3GLCT CDH17 HILPDA SDF4 BAMBI TRIP10 ROCK2 LAMC2 SERPINE2 OSGEPL1 SEMA4G IRF5 ID1 TUBA4A ARSA ARHGAP42 IFNAR1 NQO1 ASAP2 LGALS4 PTK6 PROSER2 GMEB1 SYNJ2 CD82 INPP1 TRIO PDGFB CHRAC1 CEACAM6 SLC2A1 TLN2 TFPI ABTB1 KICS2 SERBP1 CACNG6 EDAR IER5L CYP3A5 ACER3 CCN1 DRC8 TRAK1 REX1BD PBX1 TLE3 TFAP2A CAMSAP1 RBM4 LAMB3 B4GALT5 TPM4 FAM135A CEP170B RBP1 TIPARP LIFR PERP PPARG KLF3 VDR RAP1GAP2 ATG16L1 SEC22A ITSN1 VGF EXOSC5 NUDT3 FAM114A1 ASAP1 SHH LAMA5 URB1 PRKAR1B FSTL3 GLI2 OCIAD2 CCDC85C THBS2 PTCH1 TPM3 DLG1 TCIM WWTR1 CDKN2A WBP1 SH3BP2 INAVA ALS2CL PCID2 MIDEAS PMF1 MYRF RAB15 FAM110C DLGAP4 STX3

Column: 41467_2025_66007_MOESM17_ESM.xlsx-FigS6E-Gene
Genes (98): TC2N IQANK1 GRHL2 PRR15 CLDN4 TTC22 CEACAM6 B3GNT3 FUT2 EPCAM SACK1H SACK1B OVOL1 CDC50B LIPH RAB25 POF1B OVOL2 SOWAHB CEACAM5 GDA FERMT1 TMC4 PKP3 SH2D3A CDH1 GJB3 SFN TNS4 SCNN1A CNKSR1 PRSS8 TMPRSS4 IL20RA BICDL2 ST14 ELMO3 KDF1 TRIM31 MISP PRRG2 KLK10 FXYD3 EHF MAL2 GJB5 SACK1E TSPAN1 CRB3 ITGB4 MARVELD3 GPX2 CBLC TJP3 CRYBG2 MARVELD2 MAP7 C6orf132 C19orf33 PLEKHG6 SERPINB5 FOXQ1 LAD1 IRF6 SPINT1 CLDN7 JUP KLF5 SLPI TRIM29 CYP2S1 AGR2 TMEM45B ESRP2 EVPL EPHA1 BCL2L14 FGFBP1 S100A14 PHGR1 PTK6 ADAP1 PPL C1orf116 ANO9 CYP4F12 S100P ALS2CL ABO ELF3 MST1R MPZL2 ESRP1 PRSS22 C1orf210 SLC52A3 GJB4 COL17A1

Column: 41467_2025_66007_MOESM17_ESM.xlsx-FigS7E-Gene
Genes (955): SLC2A1 ENTPD8 CFAP221 BCL2L15 THSD1 SUSD1 CIDEC ANXA2 NLRC5 CTSC ETAA1 ST3GAL4 C4BPB ERRFI1 TAGLN SLC40A1 KLHDC7A P3H2 TRIB2 TP53I11 LMAN1 PAPSS2 TLE5 TMPRSS5 CIB1 CCDC74A SLC52A3 PCDH7 WWC2 IRX5 MISP TBC1D8 S1PR5 CHST9 PALM FAM221A CEBPG ACSL5 IVNS1ABP ATP9A PLS3 AKAP1 MDK OAS1 RASSF10 NIPSNAP2 MAP2 TSPAN13 AKAP12 SCAMP5 TRIM8 GPX2 LIFR PLLP PVR FKBP10 SOAT1 CAMK2N1 FTSJ1 CAPN5 SHC1 ODF2L TNK2 SEMA3A LGR4 PTGES TMEM106B AOC1 KCNJ13 PREB SPARC CDK2AP2 KIAA0040 SYNJ2 P2RX4 LEPROTL1 ADAMTS16 CYP4F3 SLC13A3 DOK7 NIBAN2 FLNA UBASH3B RAB7B MMP24 NR2F6 SLC39A4 TLCD4 CGN ZBED3 ADGRG6 LAMC1 DISP2 C1QTNF8 PITX1 CAPN1 OGDHL BET1 DSG3 PLCD3 SLC20A1 CHMP4B TOR4A JAG1 NEURL3 LMNA S100A16 HECTD3 SLC12A2 ANKRD1 HEG1 MYORG ADD3 CREB5 RIPK2 MTMR11 TRIM2 PRRT1B TOB1 COL5A3 SH3BGRL3 CNGA1 MUC13 EML6 NTN4 SMO CASP10 CCNJL EXTL2 VSTM2L CRACDL RASD2 SGPP2 EPB41 NDST1 TRIM14 MMP15 MLLT11 TMEM67 ITGB6 C1orf116 TFPI SIGIRR REG4 RCN2 PTGFRN CSF1 HOOK1 CABLES1 BIK CYTH3 NCS1 SYT13 RIN1 NR1I2 SOX4 ALPP IGFBP6 ADAP1 ARHGEF28 SH2D3A CASK PCNX2 NUB1 CDC25B VDR ALS2CL MEAK7 ME1 CLU ZNF84 TGFB2 ARRDC1 CYP2W1 OSBPL5 ASPH PPP1R1B TRAF4 TMEM132B EFNB1 MXD1 FGFR4 PTK7 EMP1 PRKCD WFDC3 MXRA8 MCF2L PSCA TMEM92 PCSK7 CCL24 TMC7 MB LMO7 HDAC9 SACK1A TSPAN8 MTCL1 SRPX2 C1S ATP9B SEC24D TPM4 CEBPA PEX5L B3GALT5 LDLR CDT1 ARTN FRMPD4 FGFR2 PFKFB2 SLC16A4 CDX2 SLC9D1 ALDH1A1 MAP3K1 DNMT3A SHROOM1 JAZF1 DIAPH1 MCM3 CAP2 GPRC5B SCARB2 ANKRD46 VNN2 ANKS6 ASS1 NET1 CXCL8 TST EPHA2 BLACAT1 ZSWIM5 CDKN1A PDLIM1 MOK APOLD1 ITGAV C5orf15 EDAR PLCB3 ATP1B1 CACNG6 PLTP UGDH ASCC3 CA11 SELPLG TRIM29 PPP1R14D RSPH1 FBXL16 GRK5 ANO1 NME4 SMPDL3B PLAUR ARHGAP27 CRIM1 TMEM45B CHAF1A RNF19B CFH CLCC1 PECR NPSR1 CNN3 F5 SNX8 PPP2R2B SH3TC2 RNF19A FBXO32 LACTB TNFRSF18 C2orf72 IFITM1 FGF19 AMPD3 SH2D4A ACOT1 ZNF618 SLC6A20 MAP1LC3A ARAP3 DGKA SPRY1 SARDH G6PD NRP2 CADM4 KDM1A HR GJB5 CTNNAL1 IRAK2 SH3PXD2A NT5C3A SVIL KHK FHIP1B LAPTM4B ARPC1B BHLHA15 SLC44A5 DOK4 NUCB2 ERBB3 MFGE8 CA12 KLC4 PROCR NSMF CCN1 ROR1 KLK10 ARHGAP29 FERMT1 SUCO HMGA1 MVP IRS2 F3 RHOBTB1 STOM GJB4 EXOC3L4 KMO ZNF117 KIF21B VAV2 IL20RB SCIN NR1H3 LMCD1 IGFBP1 PSD4 KLF13 GPR35 CYP4F12 SPON1 TTLL6 USF2 CENPV MYO18A FGL1 RRAS TBC1D9 KLF4 UBALD2 AGMAT NUDT4 ADAM28 TNS4 CST3 ETNK2 ANK3 FNDC3B LBH MOGAT3 RASL12 GJB1 ABTB1 UNC93B1 SYCP2 HS3ST3B1 COBLL1 IGFBP4 ECE1 PTPRH SIPA1L2 CNTFR UGT1A10 TPRG1L STMN1 PKP3 SCARA3 RXFP4 TXNRD1 RUNX3 RHBDF1 CBR4 MAP3K8 BST2 EXOC6 LIPH S100A6 ATP2A3 NOS3 TSPYL2 SLC45A1 MAP2K6 SLC35C1 MAP3K6 PHTF2 TINAGL1 FOS BRSK2 PCDH1 SEMA3B TTBK1 BEX3 GREB1L POU2F2 MYL9 ARHGEF16 PAM PELI2 PTK6 UNC5B EPB41L1 DYNC2H1 NTSR1 ADAMTSL5 VNN1 GOLM1 HS3ST1 DNTTIP1 BCL2L1 CYP2B6 CFI RAPGEF3 ODC1 BBLN HGD PI16 RAI14 FOXA3 ENC1 FGD5 PKM HPCAL1 EVA1C SLC39A5 DUSP7 PHLDB2 DVL1 SYBU LIMD2 MEST FOXL1 TRIOBP MYOM1 WASF2 NR5A2 STK39 GLIPR1 TRAK1 ABHD17C USP12 GRAMD4 FERMT3 GCNT3 ARC PODXL HSD11B2 AGR2 ERCC2 CTSH C5 CAPS2 FAM234A MNMIP1 CDR2L GPD1 FFAR4 MEF2C PHETA1 SEC23B NXN PHLDA1 NCR3LG1 AHNAK2 FBP1 RARRES1 BCAS1 GALM ERMP1 ANXA13 ADAM22 TMEM164 FTH1 EMB MFAP2 SYNE1 STARD10 ARSJ MAPK3 SCNN1A SMARCD3 LIF CLDN11 ID1 ARL4C ALDH3A1 TCTN1 CHST4 JPH2 C1QL4 TUBAL3 SLC30A10 RBP4 ANXA11 SLCO4A1 FOXA1 SDC1 KCP MYH15 ARSB SLC44A3 ITGA2 ARMC9 SPHK2 TM4SF18 MGAT4A CEP126 KCNN4 ELF3 KLHL23 ELL2 FMO5 PBLD A4GALT AFP CLTRN BCR TM4SF5 ZBED2 SEMA4B CD82 TGFBR3 LRRC8A FZD6 HMOX1 NEBL SEMA3C AKAP5 ANKRD40CL GNG4 TIMP4 PRSS23 SULF2 TNFRSF11B PKIB SPRY4 THBS1 IFNGR1 BMP7 CCDC198 SREBF1 ANKRD9 NRP1 B4GALT4 NCMAP BAIAP2L2 RCAN1 OPTN KLHDC8B SPON2 ZBTB7A JCAD LPCAT4 PTPN18 GJB3 ANK1 SESTD1 SPNS2 TNFAIP2 PLAT SLC17A4 HOXB13 CDKN1B SYNPO LAMB3 TMEM9 GASK1B SSTR5 MYH14 PTGIS LDLRAP1 FRMD8 VASP PLD1 CXADR ZSCAN31 ITM2C AMMECR1 SPINK4 PM20D2 MST1R NDRG1 CRYBG2 HSPA2 HTR1D IL1R1 KLHL5 EEF1A2 LRIG3 RASSF6 INPP1 PRSS3 GPR157 CDIN1 GNA15 TGM2 CPNE8 ANXA2R TTC7B KCNQ3 COL13A1 SERPINE1 HNF4A GPER1 THBD RGS20 FAXDC2 CCDC126 RPGRIP1L PITPNM3 PHC2 RAB38 GDPD5 SLC27A4 ADRA1B EPS8L3 RND3 MIDEAS BIRC7 PRR15 EVPL SGK1 ETS2 RTKN GALNT2 MINPP1 C3orf70 HAS3 DHFR SREBF2 KRT15 DENND5A EMX1 ZNF219 FZD2 PARP8 MEX3A TJP3 S100A4 PEAR1 EPHA10 GLI1 GNA11 NRCAM TMEM132A RND1 ZNF496 ARHGEF37 LIMCH1 BAG1 NFKBIZ AHCYL2 ABCG2 EIF5A2 LRRN4 GALNT7 FILIP1L GPAT3 TSC22D1 DUSP4 PHACTR3 CA9 RAB3IL1 CCNG2 ST6GALNAC6 NPNT VPS37B DEPTOR PRICKLE2 SH3PXD2B LGR5 KCNF1 MSLN VIPR1 RIPOR3 VCAM1 SLC4A11 FOSL2 CAVIN3 AKR1B10 JUN TM4SF20 CPA4 CREB3L3 NECTIN3 BIN1 PRDM8 GAS6 PMAIP1 CHST2 PALM2AKAP2 RIC8B NCF2 ARL14 CHRM4 TP53INP1 OPN3 IGFL2 GRB14 CDH17 CYTIP GPR176 TLCD5 GLIS3 VGF CLDN15 SUSD2 CKAP4 STRIP2 ADM PDLIM7 PERP EFNB3 CD9 FAM107B ADAMTS15 LGALS8 LAMB1 DDX11 EEPD1 TRIP10 JUNB NEXN COL5A2 EML4 NGEF TIMP2 CEACAM1 EFNA2 ITGA3 PLEKHB1 PNMA2 GOLGA7B TMEM51 CCDC68 PCED1B VSIR ERFE ARHGEF4 ITPRID2 SEMA4F MCC SLPI SMIM10L2A ALPG PITPNM1 UBQLN4 DACT1 S100A11 SLC16A3 PLK3 PFN2 TCEAL9 COL21A1 TTC39A CXCL5 CAPG KCNK5 TPM1 SOX13 FADS1 SMURF2 TRAM1 CALHM3 TXNIP SSH3 G0S2 ERBB2 EPDR1 TLN2 MMP7 ITGB4 PYGB PDGFB PLAAT3 CD55 C8orf82 RAPGEFL1 AHR LOXL4 THBS3 ATG9B PRKCQ KALRN TPST1 REEP2 TFF2 USH1C RNF128 SEMA4G PKIG SULT2B1 SMIM3 TENT4B TUBA1A C6orf132 PPT1 ENAH WWTR1 BHLHE40 PHKA1 GFOD1 CCN2 PRKCG HIP1 TMEM54 WNT10A GPA33 NMUR2 VWA5A TNFSF9 LGR6 BDNF CERCAM ANTXR2 SERINC5 CALU MOXD1 C1QTNF12 SYT12 RDH10 SLC38A11 PLEKHM1 KLHL4 MIB2 RAP1GAP ETHE1 TFEB MAP3K20 GLCCI1 FHL1 SNX25 LAMA3 ZNF22 GRK3 MAOB TLDC2 ONECUT3 TMBIM1 FTO SOWAHC TEAD2 TPD52 PLEK2 OSBP2 SH3KBP1 TNFRSF1B NF2 GGT7 MTURN LRG1 TSPAN11 TM4SF1 CPD ARF6 ACHE TMC5 RRM2 FLRT3 UBTD1 CORO2A SLC26A2 HAVCR1 UPK3B TAC3 TINAG CES2 ATOSB SAMD4A CHST15 CITED2 MANBA PDXK MYEOV SYNM ABCC4 TMEM150B PRSS12 DBNDD1 EPB41L2 GALNT10 ISL1 ADAM8 PLEKHA7 MPST EFEMP2 NAV2 CYP3A5 MORN4 RASL11A LGALSL EHBP1L1 CDA NUAK1 CLIP4 C8G ARVCF DOC2A PCYT2 ITGA6 PRPS2 STN1 KIF13B QSOX1 SHC2 SCAMP1 GALNT6 PLA2G12A KIF12 SMIM14 PDGFA H1-0 LPAR5 ZNF281 ATP2B1 CX3CL1 GUCD1 FABP3 SMAGP CXCL1 DTX2 KCNK1 BIRC3 FGF18 E2F1 LRRC66 CALHM2 ABHD11 ADAM9 TMEM263 P4HA2 SLC29A4 PRCP MYO1A FAM114A1 ZBTB7B MAML2 CLDN2 SLC9A3 AP1M1 POFUT1 PINK1 CPVL

Column: 41467_2025_66007_MOESM17_ESM.xlsx-FigS11H-AsPC-1
Genes (976): KLHL23 AZIN1 CPO GALNT10 HNRNPH3 MANEAL PDK1 TUFT1 HNRNPD KHDC1 GPA33 LRATD2 ZMYM3 TRA2B SLC38A2 CDCA7 WDR4 SPNS2 RIPK1 OSGEPL1 UPK2 UCK2 NDRG3 KRT19 VIM DNASE1 RIN1 MYBL1 FBXO10 SMARCB1 SMAD6 MAFF RFLNA MMP7 COQ7 NDUFS2 ITGB4 DDX3X DACT1 AMER1 MYB LIG3 HEXIM1 YEATS4 PPARG CASP7 UBTF COMMD9 ITPK1 NDRG1 MRAP2 MTIF2 IGFBP3 MAN2B2 DAZAP1 BCDIN3D ALKBH8 CCDC12 JOSD1 DCST2 CCDC6 RBMX MCM3 MED8 BFSP1 SNAI1 LSM14A NABP1 MTFR1 CREB3L3 HDHD5 SHPRH OAS1 AOC2 HMGA2 USP49 PTRHD1 BOP1 SLC16A3 SPPL2B ZNF280D RPUSD4 RABGAP1L NUBP1 DYNC1I1 ATP8B1 ST3GAL5 EDAR RBM12 RABL2A LOXL4 TOP1MT STAMBPL1 ASH1L HMGXB4 CHTOP TMBIM4 YJU2 CAVIN2 NAT10 SATB2 RAPGEF5 PLEKHG1 TARBP2 EMG1 CEMIP2 TSC22D1 SLC5A3 IPO5 CLPB SERPINE2 PDLIM1 ZNF10 DDX39B TMEM132B MECOM POLR1B ADA RPS6KB1 TTC5 MED11 THBS2 CREG2 DNAI4 DCTN6 PROCA1 MPZL1 SLC25A12 GOLGA8R SGK1 CCDC122 PAK1IP1 BAIAP2L2 MRPL48 TEN1 HNRNPA1 NDST2 NUDT4 DTX4 POLR3E TMC5 ANP32A CYP20A1 OVGP1 CHST2 HNRNPUL1 TIPE1 ROR1 PLK3 ASB8 FEZ1 ORC2 NPTXR KCTD15 ANAPC15 HELZ2 IMPDH2 AGFG2 KIAA0040 CAMKK2 CLN6 FBN1 ADGRE5 TGFBR2 EEIG2 CPT2 SYNE2 DSG3 KDM1A SFT2D3 ITGB8 PYGB DDRGK1 TAAR1 ITPRID2 SLC9A1 NFYA RETSAT SYBU SH3TC2 POGK WDR36 GJB3 ATF7IP NMT1 SH2D4A RAB15 S100A13 TTC27 INO80C EXD2 ZNF639 LSR IFT122 PPIL2 MLST8 PDCD2L BTN3A2 PCYOX1L PLAAT3 ZBED2 WDR12 ANKDD1B ARHGAP11A PDCD6 SYT17 MRPS28 PIM2 METTL1 GNG11 TMEM39B G6PD KLK11 HNRNPA2B1 TAF1B PALM2AKAP2 IMP4 SLC11A2 SUMO3 NFE2L3 KIF3C ALDH1A3 GJC2 DHX9 ATF7 ZSWIM4 RABGGTB TRIB1 SRR LEMD1 CHML ZNF532 NRP2 TRABD2A VPS39 C11orf68 GOLGA8M SURF6 LEKR1 SERBP1 H3-3B NOP14 SDC1 AKAP19 SPTBN5 HSD3B7 DCAKD ATG16L1 TRIB2 H2AC18 HK2 ADGRF1 SARS2 HRNR NTPCR FGFR2 SPSB1 NUDT15 ECSIT PAQR7 PHF19 PLA2R1 C21orf58 CS DUSP7 TBX19 PACSIN3 WDR47 PLAT HNRNPL PTPRZ1 TRMO PKP2 AIP HTR1D POLR3B HMBS SMIM7 KITLG FUBP1 SNX12 GDA UTP20 MDN1 ITPRIP CCNB1 ICE2 MCU PLXNA3 SNAP29 ZFAND2B GP1BA RIOX2 FAM53C NPTX1 SEMA3A CEP63 SMPD1 PWP1 APOL2 PLGLB1 ZNF814 STING1 NBN PRSS12 ADAM8 AAAS MAFG SSRP1 RNF220 KALRN NR1H3 NOS3 ATP6V0A2 TTLL12 FUS STAM2 BMP4 PTGR1 SFMBT2 DKK1 ABCD1 HAS2 KLHL15 FGFR3 AMIGO2 CSRNP2 MBP TMEM18 NR0B2 CCDC86 TBL1X TADA1 VIPR1 DIAPH2 CAMK2D SMARCD1 DELE1 PTMA PPP1R1B CCDC82 KIF16B PAFAH2 PLA2G4C RTL6 GAR1 INSIG2 UBL4A CUBN DHRS9 PLAC8 RAB37 WDR13 AKR1B10 MAML2 EHD1 TCERG1 EARS2 PEMT NUCLEOLIN ANXA13 CFAP43 NONO KLF5 FZD4 JUND UBFD1 HSP90AB1 NRCAM ABHD17C PATZ1 KPTN NLE1 PDLIM5 ADRA1B HPGD TRIP10 GMPS SAMD1 ARL4C FGF19 TUBB TIMELESS B4GALT4 HR TM4SF1 NATD1 BTN3A1 CHD1L CALHM2 CDC20 ARTN PGAP2 APOL3 MAT2A EXOSC10 SLC2A1 NIF3L1 SMOX TRIP6 RHCE SBF2 IGFBP1 MYLK BMP7 RBMXL1 ID2 ZNF83 SMPD3 DDX39A MOAP1 TRPS1 PLEKHO2 CPEB4 BANF1 BDH1 PHLDA2 ZNF202 SLC35H1 ARMCX5 CFAP251 TXNIP SRSF1 CCDC138 ITPKC HMGCL ZBTB4 B4GALT5 LGALSL PMP22 PGAM2 NPM3 APEX1 UBE2I EIF2B4 TBL3 FBXO41 RAPGEFL1 ELMO3 MRGBP NPHP3 ZNF586 PRR15L EML4 SACK1A ABHD3 TPM1 SLC15A1 PPP1CC SOX7 EFNB2 CLDN2 RBM28 ADM NFKBIZ PKP3 LMF2 TBC1D4 ATOSA CHMP1B ZNF117 CTCF ACOT1 SREBF1 ULBP3 EPB41L1 AHCY HEATR1 NPM1 ASPSCR1 IDNK TUBB3 TMEM144 PRUNE1 VASN KCNC4 TNFRSF11A RC3H2 DISP2 RPL22L1 CALR CSE1L NOL7 HNRNPU APOLD1 ENO3 KIF5A ZNF521 TBL1XR1 TSGA10 HS3ST1 ZNF594 SLC25A13 HOXB2 PLAAT5 EDN1 TTK PNPLA6 CTDSP1 PSCA KCTD11 GOLGA6C FAM111A G3BP1 GCSH INTS7 ZBTB12 CDC42EP3 TNFRSF11B PEG10 MTA3 USP16 NTHL1 HLTF VAMP1 FAM222A MICAL2 ANKRD40CL FBXO43 SUCO ADAMTSL4 TNFRSF19 WDR77 ALPG DCTN4 CALB2 COBLL1 PAPSS2 PEAK1 ZNF33B SMYD5 SNRPA SNX15 AKR1C3 HERPUD2 ZWILCH NIPAL3 PRR15 CLMP DTWD2 SAMD4A PRRT2 H3-7 HIVEP2 TIGD6 IFRD2 FBP1 CTSV KAT5 PSKH1 CCND1 FGF18 SRSF3 SLC35A3 WNT10B MED22 C11orf98 RABEPK ANKHD1-EIF4EBP3 PLEKHA4 SYNM POLN VWA1 SLC13A3 LGR4 ZCCHC24 LGSN LAD1 ATG16L2 PRMT1 ADGRB1 DCTPP1 GJB1 SNRNP35 PFAS FERMT1 ZNF511 TGFB2 ALOX12 CDH3 LRRC37A3 CDS1 FGFR4 ZNF33A TMPO IGFBP4 UBXN8 NUP35 INCA1 FASTKD2 PYROXD2 ALDH16A1 PRXL2B ARF6 CCDC92 C1QBP MBD5 HINT3 SECISBP2 DCBLD1 TEX14 PODNL1 CUTC GBA2 NCOA5 CDNF CCDC68 MPHOSPH9 F3 ING3 AURKA SLC7A7 TM4SF20 CCDC146 ACTR5 SH3RF2 GPS2 USE1 LMO4 MAFK ZNF596 CREBRF TMEM126A SDC4 RIN2 ADAM11 SIRT4 RING1 ARRB1 DHX15 ALB TMED7-TICAM2 NSMAF HEATR4 IFI30 CCNA2 KCTD5 TUBB4B USP13 AIMP2 IRAK2 DBN1 TNFRSF10B KCNK6 MRPS26 MTAP COQ10A HS3ST3B1 GTF3C2 OTUD6B SGF29 TFR2 ZFP64 NCAPH ANKRD50 IFNGR1 DPP3 C2CD5 MRPS22 PLK2 MYC NUDT4B MRPL54 RXFP4 PTBP1 KRT16 NES PTGES RAB27B ASF1B PMF1 DMAP1 IL11RA SRI HAP1 MYNN GOLGA8N RPP40 TRAF1 UNC79 NXF1 PIDD1 AMOTL1 EIF4A1 SPRY1 TOP2A KCNQ3 ZMAT1 PIGO ALG14 MCRS1 MYO1A CLIC1 TFAP4 INTS6L TAF6L OGFOD3 SLC29A2 STK11IP MEIS1 LACC1 SLC41A1 ADCY4 UTP18 PPP1R3F SERPINI1 ZBTB22 TECPR2 RGS2 KRT15 LGR5 TOMM70 TRNP1 KLHL31 TUBA4A HNRNPR IVNS1ABP SMIM14 PDHB TARDBP SKIC3 TNS3 EFNB1 GALM TMC7 PHLDB2 HIGD2A DNAH6 HNRNPDL MTR PPP2R5B DRP2 MYH14 NOP16 AKAP8L LPCAT1 YARS2 SHH AK3 IQCB1 TG EHF ZNF787 WDR43 LHX1 GEMIN4 PLK1 H2AC19 RND1 SLC30A10 SEMA4G NDC1 SEC31B SLC25A5 C2orf42 COQ2 DPYSL2 C4BPB DOCK7 CDKN1A SP6 GRAMD1B MSI2 TRAF3IP2 LAS1L ABO ZNF425 SYTL5 RRS1 SEH1L LIMA1 XKR8 PIK3R3 RAD51D SNAPIN ANP32E MMP28 UACA HPS5 TFEB RNF214 RRM2 RABGGTA ANO1 HAUS7 SF3B3 PIM1 NSUN6 STEAP1 SMARCC1 C6orf89 FBF1 SPAG7 FDXACB1 HMGN2 C1R ARID4B KLHL22 CCP110 MPST KMT5B BLMH MRPL3 IER3 THOC6 THYN1 GPX2 MYBBP1A DKC1 DOLPP1 CACNA1A CRY2 CTRC LBX2 KRT18 MRTO4 SOX4 ZFAT ZNF28 RNF103 TTLL7 HHLA2 CLDN9 PBX2 CDK6 ARHGAP19 GJB5 LMNB1 RCC1 RSRP1 GNPNAT1 PSMC3IP TNFRSF10D LIG4 PBLD RBM23 TLR6 SPIN1 NUDT2 CACNA1G FLG CRISPLD2 MAZ PDCD11 CDX2 TM4SF18 ZNF608 SFXN4 MRPL27 KPNB1 MT2A ADAM19 PKDCC TLN2 GEMIN5 WDFY1 ARMC6 TMEM139 ALDH18A1 DCAF1 MRPL42 AOPEP ZNF678 ANP32B ZNF761 DDX46 PBX1 BFAR MYCBPAP WDR35 USP5 CABYR ZFYVE1 ABCA7 DSE CEP170 SAMD8 AKAP1 POP1 THOC1 METTL8 ALDH3A1 TCHH ARAF C2orf81 PGF TBCB ITFG2 SUOX ERV3-1 LIX1L SNUPN SLC18B1 SYS1 IRF1 ZDHHC16 PITPNM3 NMUR2 FAR1 MICB ACTG1 WARS2 XPO7 PITHD1 ALPP ADSL ANKRD10 SERPINB5 INPP4B MIS18BP1 COPG2 LVRN PEAR1 TSPAN15 CYP2W1 THRA B4GALT2 LANCL2 SRSF2 ELL CBX4 PNRC2 KRT8 ZSWIM3 VPS36 CSGALNACT2 IFT172 TNFSF12 NELFCD USP31 MAP3K5 HECW1 C17orf58 GRIK5 SFPQ IRF8 TJP3 TSPYL2 HMGA1 NR1H2 PPP1R14B CPPED1 OSTM1 SPON1 KLK10 SLC6A6 HOXA13 LZTS3 SPSB2 NT5C MUC20 TRAPPC9 TMEM41A ETV1 WDR3 MTMR4 SLC19A1 THG1L BZW2 HSF2BP HPS1 ACTB MARCKS HNRNPA3 TCOF1 FAM120B DDX54 PIGU CFLAR HDGF RHBDD2 NEK11 TMEM200B EHMT2 SH3PXD2A CERT1

Column: 41467_2025_66007_MOESM17_ESM.xlsx-FigS11H-T3M-4
Genes (970): ANXA3 LEPR KMT5B XKR8 CMTM4 ADSL KLHL15 METTL4 DGKE CFAP251 SLC2A3 SLC5A4 TM7SF2 HNRNPA0 DHRS9 CCT6B KRABD1 IFI44 LSM12 MYEOV BACE1 RRS1 THAP10 RHCG ZNF274 F3 NTN5 ERRFI1 RABGGTA SRM SDE2 ENPEP ZNF704 AK4 UNC45A LEFTY1 SRSF1 PLK1 MSX2 TMEM132B CRNN ALOX12B MVP SYNPO2 DDX59 MRPL54 HMCN1 HTRA3 ACOT1 KPTN KCNAB2 MCRS1 DAZAP1 SOX7 HAP1 MMP24-AS1-EDEM2 JUNB ORC2 NEK9 PRDM10 NXF1 NUBP1 MAN1A1 KLHL31 ABCA10 RAB11B NGFR NEK6 DPY19L3 PCYOX1 TSPYL4 KLK10 CDC14A UNC119B SNRPA FOXA2 ROBO1 CHTOP CEP44 RAB44 PCGF1 PAFAH2 MMP28 ARRDC3 ARSD RGS19 BMF SYT11 HAUS7 SERPINB1 ARTN LRRC41 CCDC92 CCDC136 PHLDA3 CCNB3 ATP6V1B2 ARF6 DNAAF5 CREBZF MLKL BCS1L WDR47 PCYOX1L UTP18 DAB2 SRSF3 LIF BTG1 SEC31B PPP2R2C KDM5A MTA2 DNAAF19 PDLIM3 ZNRF1 NUB1 ALDH16A1 DLL4 TSPAN4 EPHA1 FOXA3 ZMAT1 RXRB ERO1B PSTPIP1 RPF2 SPIN1 RGS16 NMNAT2 AGPAT4 NOP16 SACK1A ATF4 CNDP2 C6orf89 ADGRG7 BCAT1 FST LGMN TRIM47 RGS5 TIMP3 XPOT PDCD11 SELPLG SNRNP35 NDST1 DKC1 SULT2B1 DCUN1D2 CCM2L GPD1L ACSF2 XBP1 CUTC GAR1 CNNM4 PIGO AKAP8L HES1 OGFOD3 PLSCR3 CACNA1G TSKU CFAP70 TYMP HMBS SPICE1 LRP2BP GPT2 CD177 KIF3C SPTY2D1 CRTAP PDCD2L ZMYND8 POLR1G GRWD1 MGAM TUBA1C DNAI4 ID2 AGBL2 MYLIP TNS3 TRIML2 CD86 CAV2 NOL12 FMNL3 MPZL1 HMGA2 IL20RB SLC25A24 MAT2A ABHD8 POLR3E MAP1B STC2 ASS1 CDV3 MFSD2A DDX39A TMEM41B ALAD SYBU DTX4 AK3 IFFO2 ZNF844 ELP5 JPH1 PPARGC1B SNX12 TMEM62 H2BC9 ZFP64 RAD51D DNASE1 SARS2 C1orf174 ZNF425 AMACR CCP110 OVGP1 IPO9 ZNF414 UBXN8 ZNF610 GRIA2 FCGR1A KCTD16 RASSF10 RRP9 PROSER2 SDC1 NBN SHISAL1 ZSCAN18 CYB561A3 ARHGAP28 CLMB SLC39A4 UBL4A FRG2 PRICKLE1 NIF3L1 NPTX1 MN1 ZBED2 PPP4R1 LRRC4B MYO1C TMC5 FDXACB1 ZNF736 RFPL4A CCDC124 SYNM AARS1 RSRP1 LIMCH1 PSKH1 HEATR3 GUCY2C MAP10 SPIRE1 LOC102724159 TMEM39B FERMT1 USP5 CXCL1 RETSAT LEKR1 STARD9 CLMN ESYT1 FERMT3 NOP14 LIG3 CACNA2D2 PDPN TENT5C LVRN ANKRD13A RABGGTB USP3 CDPF1 SLC2A10 UGGT2 ZNF202 DHRS2 NR1H2 MATCAP1 SPNS2 PFAS CEMIP2 TEX14 TBC1D14 EOMES CYB561D2 MSANTD3 BCL7A PPP1R26 CARS2 SPAG7 THOC6 MROH6 RC3H2 SLC43A3 NFKBIA SLC22A1 CYB5D2 CDK19 WDR13 HES4 CEP89 IQCH NYNRIN PDE4B DDRGK1 KPNA3 FBN1 DNAH6 ACTBL2 ECPAS SLC30A3 HK2 KIF5A JAG1 CHAC1 RBMX SEH1L KLHL32 DHRS3 PLPP2 AFAP1L1 MYCBPAP HNRNPH3 RBMXL1 NLRP12 CD24 SPEF2 RETREG3 PITPNM2 HS2ST1 TFAP4 PAK1IP1 C17orf58 CSRNP2 ZNF706 CLPB FRMD3 LAMTOR1 GABRB3 C12orf57 ZNF438 FIZ1 ZNF765-ZNF761 GPR39 AP5S1 LRRFIP2 DDX39B AIMP2 PODNL1 COQ10A FTH1 GOLGA8R PPP4R3A CCDC86 NOL7 NCAPG2 GBP6 GCH1 CTSO C2orf78 SLAMF9 SIRT4 CABLES2 TMEM109 VAPA KPNB1 LGI4 STOX1 SMC1B BIRC3 PHF19 ATL2 ERV3-1 NUP153 POGK TCIM NELL2 IL36RN SOX4 TSPAN1 NAV2 DVL1 CD58 HERPUD1 ADAM22 RFC5 UBAP2L PPARG RCC1 FIBCD1 NDFIP1 SMARCB1 JMJD6 OPN3 NMT1 TRIB3 RIN1 S100A13 HECW1 LGALS9 PDLIM1 ZSWIM5 CCDC15 CLMP ASB9 MAFB CCDC30 SPRR2E KRT16 MRPL48 PBX2 ZSWIM3 PSMC3IP GGACT MTCL1 NCAPH CNTFR EPB41L4B LMLN ANAPC15 PGBD1 PA2G4 SACK1F SYT3 VGLL1 MIIP SLC35H1 FLRT3 VIPR1 AMIGO2 ANXA10 IQCB1 SH2D5 MARCKS TOP1MT SFXN3 RNF145 MBOAT1 GALNT13 EXOSC8 TBL1XR1 AFF2 DHPS MYH15 ZNF552 PIPOX NOP9 SCN8A SUMO3 STEAP1 LMO2 LONRF1 PPP1R3F RDH10 MICB LOC101930434 SMIM7 C11orf98 PUS1 DPH2 TNFRSF10C DCTPP1 APLF ING3 SLC26A7 GJB3 SMIM14 GTF3A ACTB GASK1A ANKRD22 MR1 HMGA1 PCYT2 FADD GATA2 ASPSCR1 FUCA2 MPP2 NSUN4 CYS1 ABHD17C C1QTNF6 IFRD2 TSPYL2 ANXA11 FILIP1 PIK3R3 H2AC25 H3-7 CORO2A CHMP2B IGSF9 CDA TP53TG3B CDH5 ZFAT CHML PTHLH UBTD2 ANP32B NSMAF TRANK1 SFXN4 GTF3C2 SH2D2A SERPINE1 DCUN1D5 NLRP14 GBE1 UNC79 NDUFC2-KCTD14 WDR31 PCDH20 SFPQ CYP2C9 VILL HTR2C GNG5 GFOD1 RAD23B TSEN2 SCG5 CILK1 PTBP1 EIF4EBP1 FKBP5 DDX60 VWA5A ZNF117 GINS4 KHDC1 ANKDD1B HEXIM1 ZNF678 CCDC190 COQ7 ZNF530 ARAF TCOF1 MAOA RGCC B3GNT7 TENM3 VPS36 CDC20 RBM12 FJX1 TMEM265 METTL5 EHD3 MMP14 MROH8 OTUD4 B4GALT2 TBC1D30 SPRR2F EXOC3L4 PTPDC1 MRPL27 CDK3 OXCT2 SELENOI ANO1 PITX1 ANTXR1 TRMO GPR87 SGF29 ZNF280A PCP4L1 TUBB ACBD7 ACOT2 ALB PIGM ATP2A3 GRK5 AKT1S1 BTN3A1 CYP4F2 JDP2 RHPN2 MANBAL PSMD11 DNAI1 MAB21L4 SERPINI1 ACAD8 OSCAR FUT4 MT2A CARD10 SULF1 NCOA2 ZNF75D SLC7A1 NPY1R ZNF347 PLEKHH2 SCAND3 ADAMTS1 GAB2 TINF2 PKP3 ADAP1 LRFN4 OTUB2 ANKK1 DYRK2 MED29 MEPCE CS MID1IP1 CTPS1 ELK4 ARL4C MUC22 PKHD1 NUAK2 FMNL2 HAS3 CABYR KCTD20 TNFRSF11B MLLT11 FXN AAAS PRSS23 F2R SLC35D2 ZNF587B CHST8 ITPK1 FOXO1 LRRC37A3 ALOXE3 GMEB2 C14orf132 UBN2 AJUBA DMBT1 MAPKAPK3 PITPNC1 TARBP2 FAM53C ZCCHC24 MARCKSL1 ZNF165 SIAH2 SRI EDAR FUBP1 RRM2 ID1 TGM1 SLC16A2 NPTXR COL26A1 RABEPK TADA2A RPS6KB1 CTDSPL ZSCAN31 ANKRD1 MYBBP1A PEMT APOLD1 PBLD TMX4 AKAP1 EXO5 FBXL7 LRRC38 SNAI2 NINJ2 GOLGA8M FRMD8 INTS6L TARS2 SF3B3 VAMP1 TCERG1 RP2 ITFG2 C2orf81 CLN3 FHOD3 ADM2 TMEM38A CYP2C19 RIN2 COLQ DNASE2 TRPC1 PSAT1 KLLN METTL25B GCLC CXCL8 AMIGO3 PRPF38B KLHL25 MEOX1 ZNF586 CLN6 SPRY1 KRT36 SAA1 HMGCL PHLDA1 DBN1 TBC1D2B MOAP1 MEGF10 ABHD12B MCF2L TXLNB C21orf58 EXOC7 SLC22A5 ZNF787 KCNQ5 GLCE RPS6KA2 ZFP91 C1GALT1 NR2F2 EMG1 METTL1 PAQR7 CTCF LANCL2 YJU2 TNFRSF10D EXOSC10 HNRNPD IMP4 EFCAB6 PRR15 PFKP CHST4 GLYCTK ZNF639 DPP3 CHRM4 SLC6A11 NXPH3 MRGBP MYEF2 SGK2 GSDME SPRR3 POLR3G ASB4 PKNOX2 ATP7A KRT6B TNFSF9 NDUFAF4 SCN4B INHBA PCDH19 PTGES3 MYO3A SLC6A9 MTTP TERF2 HNRNPDL CTDNEP1 ZIK1 STRA6 SPRR2A NHLRC3 KIF13A LHFPL2 LETM2 SPATA31H1 GJB5 PLK5 MRPL49 TRA2B SH2D3A SGMS1 EIF1 IRF2BP2 PAFAH1B1 TBL1X NES CFAP119 RIMKLB EEFSEC MAJIN FEZ2 FAM227B SMAGP FAM222A PFDN2 KCTD15 FREM2 LARP1 RPE65 SNN CSTB TRIM22 VPS72 SRGAP2B TMBIM4 NFIL3 ZBTB22 KRT19 PCDHGA4 INTS7 PDE7B FGF19 PUM3 FREM1 XPC TNRC6B ZSCAN30 PRDM15 CIPC CAMKK2 RAB37 MCM3 PROB1 TSPEAR NRG1 IL31RA ZNF784 MAPKAPK5 SYNC C5 L3MBTL1 SNAI1 EMP3 ZBTB4 KIF21B PRR5 LGALS9C RAB14 SPSB2 NOG AMDHD1 KCTD1 HS3ST1 NPTX2 PDE5A CTU1 MLST8 CD83 BAG2 TNFRSF1B SCEL ULBP3 PQBP1 PPP1R14C PADI1 S100A10 L3HYPDH FLI1 MCAM PEAK1 USP31 PGF ITGB4 HSD17B6 RPP40 ZFP36L2 POPDC3 GMPS ARMC6 ZWILCH GABRG2 MDFI CFAP43 RABL2A VASN APOBEC3B XPO5 HMGN2 IFT80 C2 SECISBP2 ZNF114 DENND2D ST3GAL1 CPT2 NUDT6 RHOF FOXQ1 CEBPG RNF220 CXCL3 ZDHHC9 SOCS2 CAMKK1 NUDT15 PMF1 ZNF534 PAQR8 AASS SLC25A13 LMBRD2 LRP8 GPR153 PAPPA ZNF10 RUNX2 TRMT10A SLC39A14 EFNB1 KRT17 OTUD6B LGSN DZIP3 BDKRB2 JUND LIPJ ERC1 GNA15 SGCB NUP62CL KIF5C KCMF1 IFT70A KAT5 USF2 MACC1 KLF11 PTPN2 POLR3D C1QBP ACOX1 CYP27A1 MYC YARS1 PITHD1 HAS2 SOCS6 SLC2A1 MSL2 EWSR1 WDR77 MAZ MYO19 ABTB3 PPP2R2A ARHGEF3 CDK6 STRADA P2RY2 UCK2
